Source: Rummagene, which extracts columns of genes from supplementary tables. Genes are given as human symbols even where the study used another organism, and not in the table's order.

Genes (6): CHGA, GAPDH, LGR5, LYZ, MUC2, SI
Column: animals-15-03145.nxml-Table_1-Gene

Paper: PMC12607406
